Paper: PMC4570735
Gene lists read by software from the paper's tables and supplementary files (Rummagene). Names were converted to human gene symbols, whatever the organism studied; row order is not kept.

Column: v1.xml-Table_1-Gene_Name
Genes (13): SQLE, DHCR24, MVD, PCSK9, HMGCR, IL22RA2, H3C1, TF, ACAT2, H1-1, SKA2, INSIG1, HMGCS1

Column: v1.xml-Table_2-Gene_Name
Genes (7): ACSL4, SCD, ACAT2, ACSL1, ACLY, HMGCS1, PC
